Paper: PMC7640949
Gene lists read by software from the paper's tables and supplementary files (Rummagene). Names were converted to human gene symbols, whatever the organism studied; row order is not kept.

Column: v1.xml-Table_1-Gene_Name
Genes (9): HDAC7, HDAC3, HDAC9, HDAC8, HDAC10, HDAC5, HDAC1, HDAC11, HDAC4
